Gene lists read by software from the paper's tables and supplementary files (Rummagene). Names were converted to human gene symbols, whatever the organism studied; row order is not kept.

Genes (5): BCL2 BCL6 CD5 MME TNFRSF8
Column: CRIONM2019-1801942.nxml--Biomarker_expression_genetic_alterations
Caption: of B-cell differentiation [5]. Although there is diversity in marker expression as outlined in **Table 1**  A listing of DLBCL diagnostic markers [4, 6]CD19, CD20, CD22, CD79A, CD45CD30BCL2BCL6CD10MUM1/IRF4CD5(14;18) translocationMYC gene rearranged

Paper: PMC6900937
